Paper: PMC12558363
Source: Rummagene, which extracts columns of genes from supplementary tables. Genes are given as human symbols even where the study used another organism, and not in the table's order.

Column: NIHMS2110306-supplement-Supplementary_Information.pdf-1-Unnamed_0
Genes (35): ANKRD36C, APP, BCAS1, BIN1, CADM1, CD47, CEP290, CLTA, CPNE3, CTNNAL1, DIP2B, DLG1, DOCK4, FAIM, GK5, GRIA4, HP1BP3, KIAA0319L, MARCHF7, MYBPC1, NEO1, NUP54, OCIAD1, OXSR1, PLCB1, PLEKHA1, PPFIA1, PRPF40A, RYR3, SGCE, SLC44A1, SLMAP, TACC1, TCF12, ZDHHC20

Column: NIHMS2110306-supplement-Supplementary_Information.pdf-2-SEPTIN2
Genes (8): ATF7IP2, BCAN, CAST, NDRG2, SCN3A, SORBS1, SPAG9, SPATA6L

Column: NIHMS2110306-supplement-Supplementary_Information.pdf-3-Unnamed_0
Genes (27): ANKRD36, ANKRD36C, BIN1, CADM1, CAST, CCDC136, CD47, CLTA, CLTB, DZIP1, EAF2, FAM13B, GIGYF2, KMT2C, OCIAD1, PTPRK, PTPRZ1, RBFOX1, RNF130, RPN2, SEC11A, SGCE, SLMAP, SORBS1, TCF12, TLK1, ZNF484

Column: NIHMS2110306-supplement-Supplementary_Information.pdf-4-Unnamed_0
Genes (27): AKAP13, ANK3, ANKRD36, BIN1, CAST, CCDC136, CEP192, CEP290, CLTA, CNTRL, DIAPH2, DOP1A, DTNB, ERO1B, HFM1, MEAF6, MFF, MYO9A, PACRGL, PLCH1, PPFIBP1, PPP1R12A, PTPRK, RIMS2, SLC25A26, SLC7A11, THRAP3

Column: NIHMS2110306-supplement-Supplementary_Information.pdf-5-Unnamed_0
Genes (12): AFTPH, ANKRD36C, ARHGEF7, ART3, ATE1, CAPZB, CCDC136, CEP97, DCUN1D4, HPRT1, MYBPC1, NTM
